Gene lists read by software from the paper's tables and supplementary files (Rummagene). Names were converted to human gene symbols, whatever the organism studied; row order is not kept.

Genes (834): A2ML1 AASS ABCA12 ABHD17C ACOT13 ACP7 ACRV1 ACTR3 ADGRL2 ADH7 AFG1L AIF1 AIM2 AK2 AKR1B10 AKR1B15 AKT1S1 ALDH5A1 ALOX12B ALOX15B ALOXE3 AMPD3 ANGPTL4 ANK3 ANKRD22 ANTXR1 AP2S1 APIP APOBEC3A APOL1 APOL2 APOL6 ARF4 ARG1 ARG2 ARHGAP32 ARLN ARPC1A ARPC3 ARSF ASPRV1 ATG13 ATG9B ATOX1 ATP12A ATP13A4 ATP1B1 ATP5F1E ATP5MC3 ATP5MJ ATP5MK ATP5PD ATP5PF ATP6AP2 ATP6V0C ATP6V1C2 ATP6V1D ATP6V1G1 AZGP1 BCL2A1 BDH1 BEX3 BLNK BMPR1B BNIP3 BNIP3L BORA BPNT1 BZW1 C14orf119 C7orf57 C8orf76 C9orf85 CALM3 CALML3 CALML5 CALR CAMP CARD18 CARD6 CARHSP1 CASP1 CASP10 CASP14 CASP5 CAST CCAR1 CCDC167 CCL20 CCL3 CCL4 CCL8 CCNB1 CCNC CCND3 CCNG2 CD24 CD274 CD36 CD83 CDC42 CDC42SE1 CDH26 CDKN2B CDSN CEACAM5 CEBPG CERS3 CERS4 CFAP45 CFB CFLAR CH25H CHAC1 CHAC2 CHI3L1 CHI3L2 CHMP2B CHRNA9 CITED2 CKAP4 CLCA2 CLCN3 CLDN17 CLDN7 CLEC7A CLN8 CMKLR2 CMPK1 CNFN CNGB1 CNNM4 COPS2 COX6C COX7B COX7C COXFA4 COXFA4L3 CPA4 CPT1C CRCT1 CREM CRISP3 CSNK1A1 CSRNP1 CSTA CSTB CTSB CTSD CTSL CXCL13 CXCL17 CXCL8 CXCR2 CXCR4 CYCS CYP2E1 CYP4F22 CYP4F8 DAPP1 DBI DCTN5 DCTN6 DCUN1D1 DCUN1D3 DDX21 DDX52 DDX60 DEDD2 DEFB4A DENND2D DHRS1 DHRS7 DHRS9 DKK4 DNAJA2 DNAJB6 DNAJC5 DNASE1L2 DOCK8 DPH3 DSC2 DSG3 DUOX1 DUSP11 DUSP14 EEF1B2 EHF EIF2S1 EIF2S2 EIF4A1 EIF4E EIF5B EIF6 ELF3 ELF5 ELK3 ELL2 ELOC ELOVL4 ELOVL7 EMC2 ENDOU EPB41L3 EPHA4 EPN3 ERCC1 EREG ERO1A ERP44 ERV3-1 ESPL1 EYA1 EYA2 FAAH2 FABP5 FAM162A FAM25A FAM32A FBXO45 FBXW11 FCHSD1 FDFT1 FDPS FGFBP1 FKBPL FLVCR2 FMO2 FOSL1 FPR1 FURIN FUT2 FUT3 GABARAPL2 GBA1 GBA2 GBP1 GBP3 GBP6 GDA GDPD3 GGCT GGH GHITM GJB2 GJB6 GK GLRX GLUL GM2A GNAI3 GNG5 GNL3 GOLGA4 GOT1 GPR15LG GPR68 GPR87 GPSM1 GPX2 GPX3 GRAMD1C GRHL1 GRPEL1 GSDMA GSN GSTO1 GTF2E1 GTF3C6 GTPBP2 GZMB H2AC6 H2AJ HAL HARS1 HAS3 HBEGF HCAR3 HDAC1 HDAC2 HEATR5A HEPHL1 HERC6 HHAT HIGD1A HK2 HM13 HMGCR HMGCS1 HMOX2 HPGD HPSE HRH2 HSD17B2 HSD17B4 HSPA4L HSPA5 HSPA8 HTR3A HYAL4 ID1 IDE IDH3A IER2 IFI16 IFI27 IFI44 IFI6 IFIT1 IFIT3 IFNGR1 IFRD1 IGFL1 IL17A IL19 IL1B IL1RN IL36A IL36G IL36RN IL4R INO80C INTS13 IRAK2 IRF7 ISG15 ITPKC IVL JMJD7 JMJD7-PLA2G4B KATNBL1 KCNK6 KCTD4 KLHL18 KLK10 KLK11 KLK13 KLK6 KLK7 KLK8 KLK9 KPNA2 KRT16 KRT17 KRT37 KRT6A KRT6B KRT6C KRT7 KRT78 KRT79 KRT80 KRTDAP KYNU LAIR2 LAP3 LARP7 LCE3A LCE3C LCE3D LCE3E LCN2 LEO1 LEPROTL1 LGALS8 LIPM LMAN2L LMO7 LNX1 LRG1 LRRC20 LYNX1 LYPD5 LYPLA1 LYRM1 MANF MANSC1 MAP2K3 MAPKAPK3 MARCHF5 MARCHF7 MAST4 MASTL MCCC1 MCFD2 MCL1 MCTS1 MED21 MEMO1 MFN1 MFSD11 MICOS10 MID1IP1 MIEN1 MIX23 MKKS MLKL MMADHC MOB4 MORF4L2 MPC1 MPHOSPH10 MPHOSPH6 MPZL2 MPZL3 MRPL27 MRPL32 MRPL35 MRPL46 MRPL47 MRPL50 MRPS22 MRRF MSRB1 MTCH2 MUCL1 MX1 MXD1 MYCBPAP MYL12B MYL5 MYO1D MYZAP N4BP1 NAA50 NABP1 NACA NAMPT NAV3 NCK1 NCOA7 NDUFA1 NDUFAF2 NDUFC1 NDUFS1 NDUFS5 NES NLRP10 NLRX1 NMI NOP10 NOP16 NPEPPS NRBF2 NRGN NSDHL NSF NT5C3A NTHL1 NUCB2 NUDT4 OAS1 OAS2 OAS3 OASL OLFM1 ORMDL2 OTUB2 OVOL1 OXCT1 PACC1 PAK1IP1 PANK1 PARPBP PCCA PCID2 PCYT1A PDHB PDIA6 PDZK1IP1 PEX3 PGD PGK1 PGLYRP4 PGM2 PHF11 PHLDA2 PI3 PI4K2A PIK3C3 PLA2G2F PLA2G4D PLA2G4E PLAA PLAT PLBD1 PLCG1 PLCG2 PLIN5 PLS1 PLSCR1 PNLIPRP3 PNP PNPLA8 PNPO POF1B POLB POLR3G PON2 PPARD PPIB PPIG PPIL1 PPP2CA PPP2R2A PPP2R5C PPT2 PRELID1 PRELID3B PRR9 PRSS22 PRSS27 PRSS3 PRSS53 PSG2 PSMA3 PSMA4 PSMA5 PSMA6 PSMA7 PSMB1 PSMB3 PSMB5 PSMB6 PSMC2 PSMC5 PSMC6 PSMD11 PSMD12 PSMD14 PSMD6 PSMD7 PSME2 PSORS1C2 PTAFR PTPRE PTS PXMP4 PYCARD PYDC1 PYGL QSOX1 R3HCC1L RAB10 RAB11A RAB18 RAB1A RAB25 RAB31 RAB38 RAB5A RAB5IF RABGEF1 RABIF RAET1G RASAL1 RBBP6 RBIS RBM8A RDH12 RDH16 RER1 RGS20 RHCG RIGI RIT1 RLIG1 RNASE7 RND3 RNF149 RNF222 RNF223 RPL10 RPL11 RPL14 RPL15 RPL21 RPL22 RPL22L1 RPL23A RPL27 RPL31 RPL34 RPL35A RPL36A-HNRNPH2 RPL36AL RPL6 RPL7 RPS15 RPS19 RPS21 RPS23 RPS27A RPS5 RPS6KA4 RPS7 RPS8 RPTN RRAGA RSAD2 S100A11 S100A12 S100A2 S100A7 S100A7A S100A8 S100A9 S100P SAA1 SACK1A SAMD15 SAMD8 SAMD9 SAR1A SAR1B SBDS SBSN SCLY SCNN1A SCNN1G SCO2 SDR16C5 SDR9C7 SEC11C SEC14L1 SEC14L2 SEC61B SEC61G SELENOS SERPINA1 SERPINA3 SERPINB1 SERPINB13 SERPINB3 SERPINB4 SERPINB7 SERPINB8 SERTAD1 SESN2 SF3B3 SFT2D2 SGK1 SGK2 SGSM3 SH2D4A SH3BGRL3 SH3KBP1 SHOC1 SIAH1 SLC15A1 SLC19A3 SLC25A25 SLC25A5 SLC26A9 SLC31A1 SLC35B1 SLC35D4 SLC35E4 SLC37A2 SLC39A2 SLC5A1 SLC6A14 SLC7A11 SLC7A5 SLIRP SLPI SLURP1 SMIM5 SMOX SMPD1 SMPD3 SNRPG SNX13 SNX24 SOD2 SORT1 SOX11 SOX7 SPCS3 SPINK5 SPINK7 SPNS2 SPRR1A SPRR1B SPRR2A SPRR2B SPRR2D SPRR2E SPRR2F SPRR2G SPRR3 SPRR4 SPTLC1 SPTLC2 SPTSSA SPTSSB SQOR SREK1IP1 SRP54 SRP72 SRPK1 SRPRB SSNA1 SSR1 SSR3 SSU72 ST6GALNAC1 STEAP4 STMP1 STN1 STS STX12 STX19 SUB1 SUCLG1 SUCO SULT2B1 SYK TAF13 TAF15 TALDO1 TANGO6 TANK TARS1 TBCA TCAF2 TCEAL9 TCN1 TDP2 TGFA TGM1 TGM3 TGM5 TIGAR TIMM17A TIMM8A TIMM8B TM4SF19 TM9SF3 TMBIM6 TMC5 TMCO1 TMED3 TMED5 TMEM154 TMEM165 TMEM167A TMEM208 TMEM40 TMEM45A TMEM45B TMEM86A TMOD3 TMPRSS11D TMPRSS4 TNFAIP8 TNFSF10 TNIP1 TNIP3 TOMM5 TOP1 TPD52L1 TPI1 TPRG1 TPST2 TPT1 TRAM1 TRAPPC2 TRAPPC6B TREX2 TRIM16 TRIM22 TRIM25 TRIM69 TRPV3 TSFM TSLIG1 TSPAN31 TST TTC39A TTC39B TXNDC17 TXNDC9 TXNRD1 TYMP UBAP1 UBE2D3 UBE2E2 UBE2L3 UBE2N UBL3 UBL5 UCHL3 UGP2 UGT1A7 ULBP2 UPP1 UQCR10 UQCR11 UQCRB UQCRC2 UQCRH UQCRQ USP15 USP18 UTP11 VDAC2 VEGFA VN1R2 VSIG10L VWF WARS1 WDR1 WDR53 WFDC5 WWTR1 XAF1 XKR8 XKRX YIPF4 YOD1 YWHAB YWHAZ ZC3H12A ZCCHC9 ZDHHC13 ZDHHC21 ZFAND2A ZFAND6 ZFP36 ZMPSTE24 ZNF561 ZNF562 ZSWIM4
Column: srep22745-s5.xls-h-Table_S4_Analysis_of_upregulated_genes_common_to_psoriatic_patients_intersection_of_the_pair-wise_comparisons_of_PLvsPN_with_DAVID
Caption: Supplementary dataset 4

Genes (267): AAMDC ABCA5 ACTMAP ADRB2 AKAP9 AKR1C3 AMER3 ANAPC16 ANK3 ANKRD10 ANKRD18A ANKRD33B AP1B1 APCDD1 APH1B APOD APOE AQP9 ARB2A ARHGEF10 ARMCX5-GPRASP2 ARSD ASH1L ATL1 ATP7B BAG6 BRD3 BTBD16 BTC C10orf67 C14orf132 C5orf46 CAPN3 CAV1 CAV2 CAVIN2 CBFA2T2 CCL27 CCND1 CCZ1B CDHR1 CENPN CEP72 CLDN8 CLEC2A CNOT6L COBL COL17A1 CPXM2 CRABP1 CRB1 CREBL2 CRIM1 CRIP1 CTC1 CXCL14 CYB561A3 CYB5R3 CYBRD1 DAAM1 DCN DEPP1 DHX15 DMAC2 DNTTIP1 DPP7 DRC8 DTX2 DUT EDN2 EEF2K EFNA5 EIF4EBP3 EMX2 EPB41L4B ERF ESYT2 ETFBKMT ETV7 F2R FAM13C FAM221A FBLN1 FBXO34 FGFR1 FGGY FHL1 FILIP1L FRMD4A FXYD6-FXYD2 G2E3 GABARAPL1 GAL3ST4 GATA3 GATM GEMIN4 GPM6B GPRC5C GTF3A HBA2 HOXC10 HSD11B1 HSD17B7 ID4 IGFBP5 IKZF2 IL17RE IL33 IL37 INPP5A INTS10 IRF3 IRX2 ISLR ITM2A KANK2 KCNK7 KIT KLHL9 KLK1 KRT15 KRT77 LAMB1 LAMB4 LAMTOR4 LCE5A LDAF1 LGI4 LIN7B LMCD1 LSAMP LSP1 LYPD6B LYST MACF1 MAGI1 MAP1B MAP3K2 MECP2 MEF2A MEGF6 MET MFAP4 MLXIP MMP2 MMS19 MRI1 MSL1 MYH14 MYL9 NAPG NDC1 NDFIP2 NEDD9 NFX1 NINJ1 NR1D1 NR1I3 NRN1 NTM NUMA1 OGA OSGEPL1 PABIR2 PAMR1 PAPLN PDE4DIP PDGFRA PDK1 PGAP1 PHYHIP PLD6 PLLP PLPP1 PLSCR4 PMP22 PNPT1 PNRC1 POSTN PPFIBP1 PPM1M PPP1R10 PPP1R13L PPP1R3B PRELP PRRC2B PSCA RAI14 RALGAPA1 RETREG1 RGMB RNASE4 RORC RTKN2 SAMD4A SAPCD1 SBF2 SCIN SCML4 SDC2 SERPINA12 SERPINB7 SERPINH1 SFXN3 SMARCAD1 SNCA SNCG SNRPN SNX1 SOX6 SPAG1 SPEN SPTAN1 SPTBN1 SRRM2 SYNE2 SYTL2 TACC1 TAGLN TCAF1 TCF4 TGFBI TIAL1 TIMP2 TIMP3 TINCR TM7SF3 TMEM237 TNFRSF18 TNNT2 TNS4 TOP6BL TP53I11 TPD52L1 TPPP TRAK1 TRPM7 TSC22D3 TSEN2 TTC38 TTLL4 TULP4 TXNIP UGT3A2 URGCP USP40 USP54 VAMP4 VEZF1 VGLL3 WDTC1 XPC ZBTB16 ZBTB20 ZBTB44 ZFHX3 ZFP36L1 ZFP91 ZNF274 ZNF43 ZNF514 ZNF592 ZNF652 ZNF677 ZNF746 ZNF83 ZNF880
Column: srep22745-s5.xls-i-Table_S4_Analysis_of_downregulated_genes_common_to_psoriatic_patients_intersection_of_the_pair-wise_comparisons_of_PLvsPN_with_DAVID
Caption: Supplementary dataset 4

Paper: PMC4792137 (part 7 of 7)
